Paper: PMC7920895
Gene lists read by software from the paper's tables and supplementary files (Rummagene). Names were converted to human gene symbols, whatever the organism studied; row order is not kept.

Column: 10571_2020_Article_862.nxml--mAb
Caption: testing ended and collected in RPMI + medium. Lymph nodes were passed through a 0.**1**  Monoclonal antibodies used for T cell immunophenotypingCD3CD45CD4CD8CD25CD44CD62LCD69
Genes (6): CD4, CD44, CD69, CD8A, PTPRC, SELL
